Source: Rummagene, which extracts columns of genes from supplementary tables. Genes are given as human symbols even where the study used another organism, and not in the table's order.

Genes (5): CXCL10, ICAM1, IL17A, IL4, SELE
Column: Table_1.pdf-0-Target
Caption: Click here for additional data file

Paper: PMC10333573
